Paper: PMC13809113
Source: Rummagene, which extracts columns of genes from supplementary tables. Genes are given as human symbols even where the study used another organism, and not in the table's order.

Column: 43856_2026_1827_MOESM2_ESM.xlsx-Sheet1-Unnamed_8
Genes (53): AKT1 ALK APC AR ARID1A ATM BRAF BRCA1 BRCA2 CCND1 CCND2 CCNE1 CDK12 CDK4 CDK6 CDKN2A CTNNB1 EGFR ERBB2 ESR1 FBXW7 FGFR1 FGFR2 FGFR3 GATA3 HNF1A HRAS JAK2 KIT KRAS MAP2K1 MAPK1 MET MLH1 MTOR MYC NF1 NOTCH1 NRAS NTRK1 NTRK3 PDGFRA PIK3CA PTEN RAF1 RB1 RET ROS1 SMAD4 STK11 TERT TP53 TSC1

Column: 43856_2026_1827_MOESM3_ESM.xlsx-Sheet1-Unnamed_9
Genes (35): AKT1 ALK APC AR ARID1A ATM BRAF BRCA2 CCND2 CDK12 CDK6 CDKN2A CTNNB1 EGFR ERBB2 ESR1 FBXW7 FGFR1 FGFR2 GATA3 KIT KRAS MAPK1 MET MLH1 NOTCH1 PDGFRA PIK3CA PTEN RET ROS1 SMAD4 TERT TP53 TSC1
